Gene lists read by software from the paper's tables and supplementary files (Rummagene). Names were converted to human gene symbols, whatever the organism studied; row order is not kept.

Genes (840): CTDSP1, PDLIM1, ATRN, PI4K2A, SLC25A30, TRAFD1, SMPD2, LRRC8C, DLX2, H2BC21, VAV1, MTM1, DOCK2, HSDL1, TMEM106B, MAN2A2, TMEM127, ARHGEF6, SAXO6, IFIH1, MERTK, PLXNA1, PSMB8, CD99L2, SLC10A3, MAN2B1, DDIT4, TNFAIP3, FNDC3B, TGIF1, GBA1, DHTKD1, MYL6, CEP120, ZMYND11, TMUB2, B4GALT7, CDC50A, NRG4, TOR1B, LAMP2, PPARD, SHKBP1, STX3, VPS37A, HPS3, ANO6, DCLRE1C, NFIL3, MPZ, RING1, PPP1R15A, DAP, THTPA, TIPARP, ECH1, ZNF548, HARS2, IQGAP3, PLBD2, BLOC1S1, SOCS5, CHFR, TAP2, PHF7, NEIL3, CD33, FYB1, ZNF429, ELMO2, MBOAT1, GSN, NIBAN2, ARPC5, SLC44A1, RAC2, ZNF225, PFKL, C12orf57, ZDHHC14, STARD4, SERINC1, TNFSF9, TMSB10, BTN3A1, PPOX, R3HDM2, PECAM1, BBC3, NCOA7, ZNF524, SERPINB1, C1orf198, VIM, TRPM2, PNRC1, GPR183, ARF3, HIPK2, BTG2, DCP2, PLTP, CIT, SLC1A4, PTGES3L, SMOX, SEPSECS, VASP, ATP6AP1, NRIP3, MAP1S, PM20D2, TFE3, LRRCC1, STAT6, PIGC, FAM3A, ACOT13, YIPF5, CDK19, ICAM1, TRIM38, PPP1R12A, ZNF646, STARD3NL, HAGH, GGT7, LCP2, CYP2R1, ROGDI, CFLAR, TESMIN, PPCS, GPR108, COPG1, CDC42SE1, INPP5A, CXCL2, RNF144A, C6orf62, P2RX4, MOSPD2, SESN3, TMEM63B, SCARB2, FYN, RIT1, GDI1, FLNB, SLC66A3, TOR2A, IKBKE, PIM3, JKAMP, LIMD2, ARFGAP3, GALC, TBXAS1, HDAC6, FNIP1, FLYWCH2, TGOLN2, ETV6, AKR1B1, ORAI2, LGALS3, SIDT2, ARSB, MIB2, GPR160, SOS1, KCTD18, PKD2, SERINC5, FBXL17, DUSP10, TAX1BP3, SYK, ZNF75D, AGTPBP1, SRGN, OSTF1, SH3BGRL3, NRBP1, HPS1, WIPI1, VIPAS39, PBXIP1, RFX2, ACADVL, DOCK11, JARID2, MEGF9, FLCN, REXO5, SLC38A6, SLC39A11, CEP164, KLHL5, MMP24OS, ANKS1A, TMEM254, PSMB10, EPHB6, DIP2A, DHX32, ATP6V1B2, ERAP1, TAPBPL, MAFF, CELF2, SLC23A2, TAP1, CEP55, PLA2G15, SAMTOR, BTG1, SPPL2B, PIM1, FRAT1, NPL, FOS, SUN2, DGLUCY, GRN, ASRGL1, PRKCA, NEU1, POC5, RAB31, DGKQ, PLAUR, TMEM219, NDE1, ZNF697, STAT2, PSAP, IDH1, KDM3A, SUCO, PIK3CG, SLC39A13, NDRG1, ZEB1, GDF11, NIN, CTNNBIP1, PTPN7, ASAH1, LRP10, CEP68, KDM6B, METTL25B, EMID1, GLRX, TMEM205, SELPLG, RMI2, ABHD4, MARVELD1, ALDH6A1, LAPTM4B, TOLLIP, DEF6, TBC1D1, ADAM9, AP3B1, ANTXR2, TROAP, ANXA5, ADI1, ALDH1L2, CXCL8, CKAP2L, ARHGAP21, TM9SF1, PSENEN, EVI2B, CREG1, AGO4, PLEKHO2, PIK3R1, PIP4P2, ZSWIM6, TIPE1, TALDO1, H2AC17, ZNRF2, OS9, ZCCHC24, SESN1, GMFG, CASP10, UBE2A, NFE2L2, CCND1, DDIT3, GNS, CTSD, MOAP1, DDX60L, LASP1, ATG13, RYBP, SEC24D, NIBAN1, RCN1, PSEN1, ELMOD3, RALGAPA2, NEK7, CYBC1, EXOC2, HLA-E, GMPPA, SOS2, MAP3K1, CLTCL1, CCHCR1, ZKSCAN3, SIRT5, MGST3, NETO2, BLVRA, NCK2, NCSTN, DAPP1, RRAS, FLOT2, CD63, CDC42BPB, SNN, SMAD3, MRC2, STC2, BHLHE40, TOM1, PLIN3, ETV5, PPP1R18, PLAG1, CYB561D1, CSRNP2, TMEM87B, KLHL36, ZNF300, RCOR3, PLPP6, RHOQ, USP20, NT5C2, CDC25C, SLC17A5, RAB29, SMIM3, PACSIN2, PCGF3, HPS5, PRIMPOL, SEL1L3, PREX1, TRIM5, TMX4, TLE4, LGR4, CENPA, KHNYN, VAMP8, ITGA5, SDHAF4, ZNF76, FOXO3, ARL4A, DBI, INPP1, TNFAIP2, SEL1L, GABPB2, CTSZ, TRAM2, CALM1, NAGK, CBX5, CAMSAP2, ZNF627, CREB3L4, FAM91A1, STAT1, HGSNAT, OSGIN2, FUCA1, IL10RA, SNX16, APAF1, TNFAIP8, ETV3, ARHGAP1, TMEM63A, FBXO30, EMP3, TCTA, NCOA2, DOK1, RHOBTB1, SLX4, ARHGEF2, CALCOCO2, ZSCAN26, NFATC1, ITSN1, G6PD, BBS7, RP2, FKBP14, NPRL3, HECA, ZNF888, RGS12, SH2B3, NR3C1, SSH1, SNX10, UBE2L6, TINF2, SLC36A1, MAP3K5, C6orf47, DGCR6L, LCP1, APOBR, RAB5B, PYCARD, DTX3L, CTSA, PSME1, MTURN, MAN2B2, FNBP1, STK17A, STING1, BCKDHB, CISH, ITGB1, TNFSF13B, TMEM263, ARL6IP5, ARHGAP12, TMED1, ILK, ZNF671, PLEKHM1, IER3, NCALD, ZNF784, STAMBP, S100A11, N4BP2, PGPEP1, SKIL, RNASET2, MRTFA, BCL2L13, DDAH2, APOL1, GNAI2, INPP4A, PAN2, SRGAP2, TAPBP, LMAN2, ADGRE5, GTPBP2, HIPK3, PEX7, C1GALT1C1, UNKL, COPB1, WIPF1, H2AC13, APBB3, ADORA2B, LDLRAP1, TFPT, OSTM1, ZNF785, ENOX2, ARL8A, CDKN1A, WASHC3, FBXW4, ORAI3, SNX29, CMTM6, HINT3, SQLE, GPSM3, ZBTB10, PCMTD1, RNF181, MSH5, NAAA, CD164, CTSB, RFLNB, GMIP, PTPRJ, PLP2, LMNA, LPAR2, PAQR8, CD84, PCTP, SMIM29, RASSF5, CPAP, PSMB9, ZNF865, SLC48A1, CLDN12, ATL3, WAS, RNF19A, ZDHHC9, VAMP4, CCNYL1, MON2, BTK, FMNL1, ZNF619, SSH2, LAPTM4A, NBPF12, RUSF1, KIAA0232, MBTPS2, PIP5K1C, ARHGAP4, ODF2L, FCHSD1, LYZ, APPL2, DENND10, SCLT1, LGALS1, CALCOCO1, PEX19, HSD17B7, SOAT1, GFPT1, ENDOD1, CXXC5, TSHZ1, NCKAP1L, TNFRSF1A, LRP12, CAPG, TMEM164, PJA2, PPP1R3E, C3AR1, BACH1, RNF103, MADD, RALB, MAPKAPK2, IL17RA, TMEM260, IFNAR2, SPI1, ANKRD13A, KLHL22, TRAPPC1, LGALS8, GK, ZNF319, PINK1, CLIP1, TPST1, C8orf88, UTRN, GALK1, ABHD12, PELI2, STIM1, PBK, MILR1, PHF11, SCPEP1, CTDSP2, MYLIP, ULK1, RNF130, RAB22A, AGA, BTBD2, FAM111A, THAP8, GAB2, ZNF350, NMI, SDCBP, DIRAS1, CYB5R4, GM2A, PDE3B, HPCAL1, DNAL4, HARBI1, WBP1L, FTL, VCL, IRF1, FBXO25, ANKRD33B, WDFY1, TNFRSF10B, RCSD1, SAT1, RUNX1, NECTIN2, PDCD4, ATF6B, STXBP2, TMEM65, AHNAK, MR1, EDEM1, YPEL5, P2RX1, NAGA, CPNE2, MS4A3, KLF9, NKAP, SLC9A6, FAM220A, ZNF275, RNASEL, CCPG1, TDRD7, TBL1X, IL23A, SWAP70, PBX2, RGL2, TRIM25, ZNF395, MT1X, EAF2, QTGAL, NDFIP1, NUCB2, IGFBP4, NUCB1, ACTR1B, NINJ1, SPSB2, OSBPL5, TWSG1, TPM4, TTYH3, ETFB, UEVLD, PIM2, PTTG1IP, AKR7A2, COMMD10, MMAB, BST2, DENND6A, ABCD1, DNAJC15, RNF146, MBD6, RAB32, MYB, INPP5D, STX5, DYM, ACSS2, SLC26A2, MSRB1, TPST2, MMD, GLB1, CST3, ZBED8, WBP2, TSG101, B3GNT8, LMBRD1, TMTC2, CARD19, AGPAT1, PSD4, HSPA13, HEXB, TPP1, CLEC2B, BMPR1A, TMSB4X, MBOAT7, ATP6AP2, ZDHHC17, PEA15, FNDC10, DUSP22, ABRAXAS1, CAST, R3HDM4, IDH2, PPP1R3D, PIK3CB, CTSS, CERS5, ZNF641, RCBTB2, PIKFYVE, PSKH1, DENND1B, ALDH16A1, LPXN, IL10RB, UXS1, ELF4, FAM174A, GLA, ACTR2, NPC2, KLHL24, ZNF783, TES, COPA, GRAMD4, TCIRG1, CDKN2D, SKAP2, MAGED2, FLOT1, QSOX1, CPD, DCBLD1, C11orf21, SNAP29, SESN2, ELK3, IL6ST, PRKCB, CD53, IFNGR1, CPQ, ANXA2, DAG1, KIF21B, ANKRA2, SQSTM1, SAMSN1, RALGPS2, WSB2, RNF24, LNPEP, SMUG1, PIGN, EFCAB11, RAPGEF2, IL13RA1, STX4, H2AC11, NAGLU, BRI3, CYTH2, SIL1, ACTR10, MSRA, TNFSF10, ZDHHC13, ARHGDIB, ABRACL, TMEM129, HTATIP2, CREBL2, REX1BD, ZER1, MICAL1, CEBPD, IMMP1L, PSME2, KBTBD8, PRMT2, CHST12, LRG1, GPD2, GSTO1, PARP14, ZBTB18, MSMO1, DBNL, TLN1, BAMBI, PLEC, RBM47, SLC2A13, NOD1, ZFYVE16, MAN2A1, KCNE3, EPOR, TEC, TNRC18, FOXJ2, CCM2, TSPAN31, PTPDC1, TRIB2, COLGALT2, RNF141, STX7, KIF13B, BNIP3L, ILRUN, HLA-C, BRPF3, CLIC1, TRIM8, PARP4, DCUN1D3, ACSL1, SAP30L, PLPPR3, VPS16, SMPD1, RHOG, RRBP1, STAM2, RABGAP1L, ADAM8, IRF2, FHIP2B, LAPTM5, TMEM256
Column: DataSheet6.xlsx-Intersection_FC_1_2_padj_0_05-Unnamed_7
Caption: Click here for additional data file

Genes (108): BAK1, MAP2K2, MAPK1, MAP3K5, CSF2RB, HTRA2, TUBA4A, BCL2A1, CTSZ, RELA, DFFA, LMNA, APAF1, CASP2, HRAS, TNFRSF1A, ITPR2, MCL1, BCL2L1, PIK3CD, BAD, ENDOG, CASP10, BCL2, NFKBIA, PARP4, PMAIP1, MAP2K1, TNF, GADD45B, EIF2S1, CTSS, PIK3R3, PIK3CA, RIPK1, IL3RA, DFFB, TUBA1B, ACTG1, CTSC, PARP1, FADD, MAP3K14, TUBA3D, LMNB2, TNFRSF10B, CTSD, ERN1, BID, XIAP, TRAF2, TUBA1A, CASP6, BAX, GADD45A, PIK3R1, PARP3, ITPR3, CASP3, AKT3, AKT1, TUBA1C, CASP8, CASP7, CTSH, IKBKG, DDIT3, BIRC5, BCL2L11, ATF4, IKBKB, TP53, PDPK1, PARP2, NRAS, DAXX, MAPK3, BBC3, AIFM1, CTSB, SPTAN1, FAS, CHUK, CASP9, DIABLO, CTSK, BIRC2, NFKB1, CYCS, JUN, PIK3CB, MAPK9, MAPK8, ATM, KRAS, EIF2AK3, CFLAR, CAPN1, AKT2, TNFRSF10A, ITPR1, CTSO, LMNB1, FOS, CAPN2, RAF1, CTSV, TRADD
Column: DataSheet4.xlsx-U937_Pathway_and_genes-Apoptosis
Caption: Click here for additional data file

Genes (139): NFE2L2, TXNDC5, SEC24D, HYOU1, UBE2G2, UBE4B, HSPA4L, DDIT3, DNAJC5B, UGGT2, SSR3, MAPK8, BCL2, SEC61A2, PLAA, ERLEC1, SEC24B, MAP2K7, RNF185, HSP90B1, RRBP1, BAX, NPLOC4, UGGT1, MAP3K5, CANX, EIF2AK3, HSPH1, ATF6B, PPP1R15A, CAPN2, UBE2J1, HSPA5, UBQLN4, SKP1, EIF2S1, RNF5, SAR1B, EDEM2, UBE2D1, ERN1, XBP1, EIF2AK2, BAK1, SEC61G, SEC62, UBE2J2, LMAN2, DDOST, GANAB, DNAJA2, BAG2, ATF6, DNAJB12, UBE2G1, DERL3, VCP, DERL2, SAR1A, PDIA4, PDIA6, MAPK9, PREB, SSR2, STT3A, MAN1A2, UBQLN1, SIL1, HSPA8, UBE2D4, TRAM1, SEC61A1, DNAJB1, SSR4, RAD23A, SSR1, PRKCSH, HSPA1A, DNAJC3, HSP90AA1, RAD23B, UBE2D3, DNAJC10, AMFR, HSP90AB1, STUB1, DAD1, DNAJA1, EDEM1, LMAN1, ERP29, SEL1L, STT3B, BCAP31, DNAJC1, DERL1, DNAJB2, RPN1, SEC61B, SYVN1, SEC24A, EIF2AK4, P4HB, UBQLN2, BAG1, EIF2AK1, DNAJC5, CAPN1, HSPA1B, RBX1, SEC13, TRAF2, PDIA3, DNAJB11, OS9, MBTPS1, UBXN6, UBE2D2, HERPUD1, SEC24C, CUL1, SEC23A, SEC31B, MOGS, FBXO6, HSPBP1, ATXN3, NSFL1C, SEC23B, YOD1, ATF4, CALR, SEC31A, RPN2, MAN1B1, MBTPS2, CKAP4, NGLY1, SEC63
Column: DataSheet4.xlsx-U937_Pathway_and_genes-Protein_processing
Caption: Click here for additional data file

Genes (119): ITCH, SKP1, UBE2G2, SAE1, UBA3, UBE2D3, UBE2O, UBE2M, HERC1, UBA1, TRIM37, UBE2E3, FBXW8, HERC4, UBE2E2, UBE3A, CDC23, UBOX5, HERC2, CUL7, CUL4A, VHL, STUB1, ANAPC2, ANAPC5, ANAPC13, UBE2D4, UBE2B, UBE2E1, UBE2R2, UBE2A, ANAPC11, CUL5, SYVN1, FBXO4, UBE2I, MDM2, SKP2, DDB1, FBXW11, DDB2, NEDD4, PML, UBA7, UBE2Q2, CUL3, PIAS3, SIAH1, BIRC2, RHOBTB1, CUL4B, CDC16, UBE4B, UBE2Z, HERC3, FBXW7, HUWE1, KEAP1, UBE2W, WWP1, UBE3C, MGRN1, RNF7, BIRC6, UBE2N, PRPF19, ANAPC10, CUL2, CDC34, SOCS1, CDC27, SMURF1, MAP3K1, UBE2F, ANAPC1, UBE2Q1, WWP2, SMURF2, PPIL2, CUL1, UBE2K, UBA2, UBR5, UBE2J1, UBE2L6, BTRC, CDC20, UBE2J2, PIAS2, RCHY1, BRCA1, ANAPC4, CDC26, UBE2S, UBE2D1, TRAF6, ANAPC7, RBX1, XIAP, TRIM32, CBLB, UBE2L3, UBE4A, TRIP12, UBE2C, UBE2D2, ERCC8, FANCL, UBE2H, CBL, KLHL9, PIAS1, PIAS4, DET1, UBA6, UBE3B, RHOBTB2, UBE2G1, FZR1
Column: DataSheet4.xlsx-U937_Pathway_and_genes-Ubiquitin_mediated_proteolysis
Caption: Click here for additional data file

Genes (114): TFDP1, SKP2, TP53, SMAD3, PRKDC, SMC1B, MCM4, CCNE2, PLK1, E2F1, SKP1, YWHAG, ANAPC7, TFDP2, ORC5, SMC3, MYC, MCM2, CCND3, STAG2, CDC25C, GADD45A, MAD1L1, CCND2, STAG1, HDAC1, EP300, BUB3, CDC7, CREBBP, SMAD2, FZR1, MCM5, ORC4, CCNH, ORC1, ATR, ORC2, CDKN1B, TGFB1, CCNA2, CDK7, YWHAQ, MCM7, CDC25A, CDC27, CDK1, TTK, CCNB2, HDAC2, RBL2, CDC16, CDKN2D, ATM, CDKN2C, ANAPC2, PKMYT1, YWHAZ, GSK3B, MDM2, DBF4, E2F4, CCNE1, RBL1, CHEK2, MAD2L2, CDC45, MCM6, ABL1, ANAPC13, CDC26, ANAPC5, ZBTB17, MAD2L1, ORC3, CUL1, CDK2, CDC14A, GADD45B, BUB1B, CCNB1, CDK6, YWHAE, CDKN2B, ANAPC11, CDK4, CHEK1, RBX1, CDKN1A, CDC23, ANAPC4, ESPL1, PCNA, CCNA1, E2F2, CDKN2A, CDC20, RAD21, YWHAH, CDC25B, PTTG1, MCM3, YWHAB, CDC6, WEE1, SMC1A, ANAPC1, RB1, E2F5, ORC6, E2F3, ANAPC10, BUB1, SMAD4
Column: DataSheet4.xlsx-U937_Pathway_and_genes-Cell_cycle
Caption: Click here for additional data file

Genes (88): UCKL1, DPYD, POLR2L, UCK2, POLR2J3, NME6, NT5C3A, ENTPD4, POLD4, NME7, NT5C2, POLE4, POLE, POLR2C, POLR2H, TK2, POLR1C, POLR1B, NT5M, UMPS, POLD3, CTPS2, UPP1, POLR2J, PNPT1, POLR3D, POLR2A, POLR3E, CDA, DCTD, CAD, NT5C, POLR2E, POLR3H, POLR3C, POLE2, POLR3F, POLD1, ENTPD6, POLR3A, TYMS, NT5C3B, UPB1, CTPS1, POLR1H, CMPK2, POLE3, POLR3K, RRM2, POLR2G, POLR3GL, DHODH, ENTPD1, POLR3B, POLA2, UCK1, RRM2B, NME1, POLR2B, TK1, POLR2K, NME1-NME2, PNP, CMPK1, DUT, POLA1, POLR3G, DTYMK, POLR2I, NME4, NUDT2, POLR1E, PRIM2, POLR1D, POLR1A, RRM1, CANT1, POLR1F, PRIM1, DCTPP1, POLD2, ENTPD5, UPRT, POLR2D, TYMP, POLR2F, DCK, NME3
Column: DataSheet4.xlsx-U937_Pathway_and_genes-Pyrimidine_metabolism
Caption: Click here for additional data file

Genes (143): EIF4A3, NCBP1, PNN, EIF3H, RANGAP1, ELAC1, RAE1, CLNS1A, XPO1, TACC3, EIF2S3, EIF2B1, UPF2, THOC5, EIF3D, THOC1, PRMT5, NUP62, SENP2, NUP153, RBM8A, NUP160, POM121, FXR2, RPP14, EIF2S2, XPOT, SMN1, EIF4G1, MAGOH, POM121C, PABPC1L, ELAC2, RPP40, RAN, MAGOHB, GEMIN2, EIF3I, THOC2, XPO5, FMR1, EIF3J, EIF1AX, EIF5, SUMO2, GEMIN6, THOC6, EIF1, NXF3, UPF3B, POP4, STRAP, NUP98, EIF4G2, EIF4A2, POP7, NUP35, EIF1B, NUP188, EIF3B, RPP30, NUP54, TPR, NUP43, EIF4EBP3, EIF3G, ACIN1, NUP107, NMD3, EIF4EBP2, EIF4G3, POP1, DDX20, NUP93, FXR1, EIF5B, SNUPN, EIF2B4, NUP210, EIF3C, NUP214, NUP133, SEC13, UBE2I, PABPC1, EIF2S1, EIF4B, RNPS1, PABPC4, THOC7, EIF2B2, SUMO3, NXT1, GEMIN8, POP5, EIF3CL, UPF3A, KPNB1, TGS1, EIF2B3, AAAS, NUP42, PAIP1, EEF1A1, NXF1, GEMIN7, UPF1, NUP155, SAP18, CYFIP1, CYFIP2, EIF2B5, EIF3F, NUP88, NXT2, RPP38, EIF4A1, NUP205, RPP21, CASC3, NDC1, NUP50, PHAX, EIF3A, DDX39B, NCBP2, EIF4E2, NUP37, RPP25L, EIF4EBP1, GEMIN4, RANBP2, THOC3, TRNT1, GEMIN5, SUMO1, EIF3E, RPP25, ALYREF, NUP85, SEH1L, EIF4E, SRRM1
Column: DataSheet4.xlsx-U937_Pathway_and_genes-RNA_transport
Caption: Click here for additional data file

Genes (114): POLR2H, CANT1, GMPS, AMPD2, PRIM2, NUDT5, POLR3F, NUDT2, ENTPD4, POLR2B, POLR2G, POLD2, HPRT1, POLR1H, POLR2K, POLR3H, NT5M, POLR2F, NT5C2, PAPSS1, ADCY7, PKM, POLR2C, ENTPD6, POLR2J, HDDC3, ADK, ADA, POLE4, POLA1, PDE6G, POLR3K, NME4, NME6, GART, POLR2A, DCK, ENTPD1, PRIM1, PGM1, GMPR, POLR1A, ATIC, NME1-NME2, POLR2J3, POLR1C, POLR3C, AK2, ADSL, PDE9A, POLE3, RRM2B, POLA2, ITPA, DGUOK, POLE, ADCY3, ADCY1, GUK1, PPAT, POLR2D, POLR3B, PNP, AK4, APRT, PNPT1, NME3, POLR2L, POLR3E, ADCY4, NT5C3B, PFAS, AMPD3, POLR1E, NUDT9, RRM2, POLR3D, POLD3, PDE6D, PDE4D, ADCY9, POLE2, PDE8A, NTPCR, ADPRM, PDE7A, RRM1, PRPS1, PAICS, PDE4B, POLD1, POLR3A, PRPS2, NME7, POLD4, NT5C3A, AK3, ADSS2, POLR1B, PDE1B, NUDT16, IMPDH2, POLR3G, PGM2, NME1, GMPR2, POLR1D, ENTPD5, POLR2E, POLR1F, IMPDH1, POLR3GL, NT5C, POLR2I
Column: DataSheet4.xlsx-U937_Pathway_and_genes-Purine_metabolism
Caption: Click here for additional data file

Genes (121): THOC2, SF3B1, PPIH, PRPF6, DHX8, PQBP1, PRPF18, HNRNPU, SNRPD1, RBMX, DDX23, SNRNP40, SRSF9, SRSF2, RBM25, DDX39B, HSPA1A, DDX46, BUD31, SRSF7, PLRG1, LSM7, THOC1, SNRNP70, SRSF3, MAGOHB, CTNNBL1, SNRPE, RP9, PRPF8, HNRNPA3, EIF4A3, PRPF38A, CRNKL1, DHX38, HSPA1B, SRSF1, LSM2, PRPF4, AQR, DDX42, HNRNPM, HNRNPA1L2, SF3B3, LSM3, SNRPD3, SMNDC1, SF3A2, RBM17, CDC5L, SNRPG, LSM4, SRSF5, CDC40, ALYREF, SRSF4, TCERG1, HNRNPA1, SNRNP200, SNRPA, RBM22, PPIE, SNRPF, DDX5, SNRPB, SNRNP27, HNRNPC, CWC15, NCBP2, SLU7, PPIL1, ZMAT2, EFTUD2, USP39, RBMXL1, BCAS2, PRPF38B, NCBP1, CCDC12, TXNL4A, CHERP, DHX16, ACIN1, WBP11, U2AF1L4, TRA2B, SRSF6, XAB2, U2SURP, SNRPD2, PHF5A, SRSF8, MAGOH, SNRPA1, HNRNPK, RBM8A, SF3B5, SRSF10, SF3B4, THOC3, TRA2A, PRPF3, DHX15, SF3A1, U2AF1, PCBP1, HSPA8, PRPF40A, PRPF31, LSM6, SF3A3, SF3B2, SYF2, SNRPC, SNW1, ISY1, U2AF2, SNRPB2, LSM5, PRPF19, SART1
Column: DataSheet4.xlsx-U937_Pathway_and_genes-Spliceosome
Caption: Click here for additional data file

Genes (122): RPS15A, RPL10, RPL18, MRPL17, RPL19, RPS24, RPL36AL, FAU, MRPS14, MRPL11, RPL27, RPL41, RPL26, RPL13, MRPS12, RPL15, RPS28, MRPL36, MRPL1, RPS4X, MRPL22, RPLP2, RPL10A, MRPL16, RPL5, RPS14, MRPS2, MRPL32, MRPL9, MRPL15, RPL14, MRPL10, RPS12, RPL31, MRPL14, RPL23, RPL24, RPS3A, RPS3, RPS18, RPS23, RPLP0, RPL35A, MRPS16, RPL13A, MRPL20, RPS15, RPL18A, RPL29, MRPL19, RPS2, RPL36A, RPL7, MRPS5, MRPS7, RPS29, RPL36, MRPS18A, MRPS10, RPS26, MRPS18C, RPS9, RPL35, RPLP1, MRPL23, RPL23A, UBA52, RPL32, RPL8, MRPL2, RPS7, RPS21, RPSA, MRPS11, MRPL35, MRPS15, RPL12, MRPS21, MRPL27, RPS25, RPL4, MRPL28, MRPL4, MRPL3, RPL38, RPL7A, RPL27A, RPL17, RPL9, MRPL18, RPL26L1, MRPS17, MRPS6, RPL22L1, RSL24D1, RPS27L, MRPL12, RPS27A, MRPL13, RPL39, RPL21, RPL6, RPL22, RPL11, RPS11, RPS20, MRPL34, RPL37, RPS6, RPS5, RPS17, RPS27, MRPL33, RPL34, RPS13, MRPL24, RPS8, MRPS9, RPS19, RPL3, RPS10, MRPL21
Column: DataSheet4.xlsx-U937_Pathway_and_genes-Ribosome
Caption: Click here for additional data file

Genes (67): IMP4, WDR75, PWP2, GNL3L, DKC1, RRP7A, RIOK1, RPP25L, RPP40, GNL2, RAN, NOB1, UTP14A, CSNK2A3, SBDS, UTP18, BMS1, NAT10, NMD3, RCL1, RBM28, NOP56, CSNK2B, NOL6, IMP3, AFG2A, NVL, WDR3, NXF3, EIF6, NXT1, CSNK2A1, RPP38, XPO1, MDN1, XRN2, NXF1, CSNK2A2, RPP30, GAR1, REXO2, POP4, NXT2, POP1, RIOK2, TBL3, WDR36, UTP6, REXO1, UTP15, EMG1, WDR43, GTPBP4, DROSHA, NOP58, TCOF1, RPP25, GNL3, NOP10, FCF1, MPHOSPH10, POP7, LSG1, NHP2, UTP14C, XRN1, POP5
Column: DataSheet4.xlsx-U937_Pathway_and_genes-Ribosome_biogenesis
Caption: Click here for additional data file

Genes (111): HRAS, BIRC2, TUBA1A, IL3RA, GADD45B, CASP6, AIFM1, IKBKG, BCL2A1, APAF1, CAPN1, FADD, CASP2, TRAF1, KRAS, NFKB1, CASP9, BIRC5, SPTAN1, MAP2K2, MAPK9, PTPN13, CSF2RB, ACTG1, DAB2IP, ACTB, MCL1, PIK3CA, RAF1, ATM, CHUK, BCL2L11, TRAF2, CAPN2, CTSW, BAK1, XIAP, EIF2S1, PARP4, DFFA, ITPR1, BBC3, DFFB, NRAS, CASP8, FAS, BAX, TNFRSF10A, TUBA4A, GADD45A, CTSS, TNFRSF1A, NFKBIA, CASP3, BIRC3, TRADD, TUBA1B, TUBA1C, JUN, CYCS, PIK3R3, EIF2AK3, CTSL, BCL2, AKT1, ITPR3, DIABLO, AKT2, TNFSF10, RIPK1, CTSO, CASP7, CTSD, CTSZ, CTSK, BID, LMNA, MAPK1, MAPK8, MAP3K14, CASP10, ATF4, LMNB1, MAP3K5, CFLAR, IKBKB, BAD, CTSB, PARP1, CTSC, GADD45G, PIK3CB, TNFRSF10B, RELA, TNF, PDPK1, FOS, ENDOG, PRF1, PIK3R1, HTRA2, BCL2L1, DDIT3, PMAIP1, MAPK3, DAXX, LMNB2, PIK3CD, MAP2K1, ITPR2, PARP2
Column: DataSheet4.xlsx-HL-60_Pathway_and_genes-Apoptosis
Caption: Click here for additional data file

Genes (138): ATXN3, DDOST, UBE2D1, RPN2, UGGT2, SEC24A, GANAB, OS9, HSP90B1, VCP, P4HB, DNAJC10, RAD23A, SEC24B, EIF2AK1, SEC24C, UGGT1, ERLEC1, BAX, UBQLN1, STUB1, MAP2K7, ATF6, AMFR, SEC61G, ATF4, SVIP, RNF5, SEC61B, SAR1A, NPLOC4, SEC61A2, SAR1B, PPP1R15A, PDIA3, BCAP31, UBQLN2, ATF6B, CALR, SSR2, SEC23A, DNAJC5, RBX1, TRAF2, BAG1, NFE2L2, DERL1, HSPBP1, STT3B, DNAJA2, STT3A, CANX, LMAN1, CUL1, RPN1, HSPA5, BAG2, MBTPS2, DNAJB1, HSPH1, HSPA1B, UBE2J2, EIF2AK3, PREB, SEC63, EIF2AK2, PDIA6, UBE2J1, UBE2G2, YOD1, MAP3K5, EIF2AK4, HYOU1, HERPUD1, SEC61A1, CAPN1, DDIT3, MAPK9, DAD1, DERL2, MAPK8, DNAJC3, HSPA4L, UBE2D4, XBP1, BCL2, PLAA, EDEM1, EIF2S1, SKP1, SYVN1, SEC31A, TRAM1, TXNDC5, DERL3, HSP90AB1, DNAJB11, UBE2G1, CAPN2, DNAJC1, SEC23B, BAK1, SSR1, RAD23B, HSPA1A, LMAN2, ERP29, NGLY1, DNAJB12, SSR4, UBXN6, MOGS, MBTPS1, RNF185, PRKCSH, SEC24D, PDIA4, UBQLN4, RRBP1, EDEM3, DNAJA1, UBE2D3, SEC13, SEC31B, SEC62, SIL1, MAN1A2, SSR3, MAN1B1, HSP90AA1, FBXO6, HSPA8, NSFL1C, UBE4B, DNAJB2, EDEM2, UBE2D2, SEL1L
Column: DataSheet4.xlsx-HL-60_Pathway_and_genes-Protein_processing
Caption: Click here for additional data file

Genes (117): PRPF19, UBE2E2, UBE2K, UBE2M, SKP2, HERC1, FBXW7, MGRN1, UBE2L3, RBX1, BIRC3, RNF7, ERCC8, UBE2B, ANAPC2, ITCH, ANAPC10, CUL4B, VHL, TRIP12, UBE2C, SIAH1, KLHL13, UBA2, RCHY1, UBE3B, UBE2D3, UBA3, UBE2F, STUB1, ANAPC13, ANAPC5, SOCS1, UBA7, BIRC6, UBE2L6, KLHL9, PIAS4, ANAPC11, UBE2Q2, MDM2, DDB1, CUL4A, UBE2O, CDC16, UBE2R2, DDB2, UBE2Q1, UBE3A, UBE2E3, RHOBTB2, DET1, ANAPC4, UBE2G1, UBE4B, ANAPC7, PIAS2, KEAP1, UBA1, UBE2Z, UBE2J1, FBXW8, BRCA1, MAP3K1, CUL7, CUL1, CUL5, CUL3, BTRC, CDC34, UBE2D4, UBE2D1, SKP1, UBE3C, BIRC2, SMURF1, PML, CUL2, CDC26, HERC2, UBE2A, FANCL, UBE2H, UBE2I, UBA6, UBE2E1, FBXO4, HERC3, TRIM37, CDC23, UBR5, TRAF6, XIAP, TRIM32, UBE2N, PIAS1, NEDD4, PIAS3, UBE2W, CDC20, FZR1, CBL, UBE2G2, SYVN1, WWP2, CDC27, SAE1, UBE4A, FBXW11, ANAPC1, PPIL2, UBE2J2, UBE2D2, WWP1, SMURF2, UBOX5, HERC4
Column: DataSheet4.xlsx-HL-60_Pathway_and_genes-Ubiquitin_mediated_proteolysis
Caption: Click here for additional data file

Genes (112): CDKN2A, PRKDC, TTK, CCNH, CHEK1, CCNA2, TFDP1, CDK7, CDKN2B, ORC1, CDKN2C, YWHAG, HDAC1, CDK6, BUB3, ANAPC2, SMC3, CREBBP, CDK1, ORC5, ORC6, CDC7, CDC14A, ATR, CCNA1, ZBTB17, ANAPC11, CCNB1, ANAPC7, CDC25C, CDKN1A, ABL1, MAD2L2, SKP1, YWHAH, CDC16, CDC6, RBL1, ESPL1, YWHAB, SMC1A, CUL1, CCNE2, BUB1B, MCM3, RAD21, SMAD4, RBL2, WEE1, MCM5, ANAPC10, TGFB1, CDKN2D, GADD45G, MAD2L1, ANAPC4, PKMYT1, CDC20, CDK2, CCND2, CDC26, MCM2, ORC2, MAD1L1, STAG2, CDKN1B, E2F1, ORC4, CDC23, BUB1, SKP2, DBF4, ANAPC5, CDK4, CCNE1, CHEK2, YWHAE, MCM7, GADD45A, HDAC2, MDM2, FZR1, ORC3, E2F3, CCNB2, MCM6, CDC27, ATM, STAG1, E2F2, TFDP2, ANAPC13, ANAPC1, MYC, CDC25B, CCND3, GADD45B, YWHAZ, E2F4, GSK3B, RBX1, PCNA, CDC45, MCM4, SMAD2, PLK1, CDC25A, PTTG1, RB1, SMAD3, YWHAQ, EP300
Column: DataSheet4.xlsx-HL-60_Pathway_and_genes-Cell_cycle
Caption: Click here for additional data file

Genes (107): RPS11, MRPL32, RPL15, MRPL21, RPS7, RPS13, RPS23, MRPL10, MRPS7, MRPL35, RPL22, RSL24D1, MRPS15, RPL21, RPS29, MRPL22, RPL39, RPS27, MRPS12, RPL18, FAU, RPL24, RPL41, MRPL24, RPL36, MRPL36, MRPL20, UBA52, RPL37A, RPL10, MRPS21, RPL31, MRPL17, RPL35, MRPS16, MRPL18, MRPL16, MRPL9, RPS21, RPL9, MRPL13, RPL27A, MRPL33, MRPL12, MRPL27, MRPL14, RPS3, MRPL11, RPS10, RPS20, RPL38, MRPS11, RPS15, RPS28, MRPL4, MRPS18C, RPS27L, RPL4, RPL28, MRPS6, RPL17, MRPL19, MRPS2, MRPS10, RPS3A, RPL3, RPS27A, RPL36A, RPL8, MRPL2, RPL35A, MRPL1, MRPL28, RPL30, MRPS5, RPL23A, MRPL15, RPS25, RPL23, RPL18A, RPL13A, MRPS17, RPL7A, RPS26, RPL22L1, RPLP1, RPLP0, RPS4X, RPL7, MRPS9, RPS24, MRPS14, MRPL34, MRPL23, RPL34, RPL37, RPL10A, MRPL3, RPL6, RPL26L1, RPS14, RPS15A, RPL11, RPL14, RPLP2, MRPS18A, RPL36AL
Column: DataSheet4.xlsx-HL-60_Pathway_and_genes-Ribosome
Caption: Click here for additional data file

Genes (82): POLR3F, NME4, PRIM2, UCKL1, DPYD, NME7, POLA1, POLR3G, POLR3GL, NME3, POLD3, POLE4, POLR1A, NME1-NME2, POLR3A, PRIM1, DUT, ENTPD1, NT5M, PNP, POLR2A, POLR2B, POLR2H, POLR1E, POLR2I, DCK, POLR2D, POLR3D, POLR2K, POLR3H, POLD1, NME1, UPP1, NT5C3A, POLR3K, POLA2, POLR2J, ENTPD4, UMPS, UPRT, NT5C, POLE3, CMPK1, TYMS, POLR1B, CAD, CTPS1, CANT1, RRM2, POLR3E, POLD2, POLR3B, DCTPP1, RRM2B, POLR2C, ENTPD6, POLR2E, UPB1, POLD4, NT5C2, TK2, POLE, NME6, DTYMK, DHODH, POLR1F, DCTD, UCK1, POLR1D, PNPT1, RRM1, POLR1H, POLE2, TYMP, POLR2L, NUDT2, POLR2J3, POLR2G, TK1, UCK2, POLR1C, POLR3C
Column: DataSheet4.xlsx-HL-60_Pathway_and_genes-Pyrimidine_metabolism
Caption: Click here for additional data file

Genes (141): SAP18, NCBP2, CYFIP1, GEMIN2, ALYREF, EIF4A1, PNN, DDX39B, GEMIN7, PRMT5, EIF2S1, NCBP1, EIF3F, EIF3CL, SNUPN, ACIN1, EIF3G, NUP153, SUMO2, SEH1L, EIF4G1, SMN2, EIF3B, NXT1, EIF2S2, TGS1, ELAC1, GEMIN5, EIF4A3, FMR1, CYFIP2, THOC2, UPF1, NUP188, EIF4E2, MAGOHB, PAIP1, EIF4EBP2, EIF2B3, CASC3, NUP93, EIF1AX, TRNT1, AAAS, NUP160, EIF2B5, EIF2S3, EIF1, EIF4E, NDC1, EEF1A1, EIF4B, POP1, RPP30, NXT2, STRAP, RAE1, SUMO1, UPF3A, ELAC2, SUMO3, NMD3, RBM8A, NUP50, RANBP2, NXF3, EIF2B4, FXR1, RANGAP1, NUP85, GEMIN6, POM121, MAGOH, SMN1, EIF1B, NUP42, NUP210, NUP133, XPOT, UPF3B, THOC6, THOC3, THOC1, DDX20, NXF1, PHAX, EIF3D, EIF4EBP1, NUP62, EIF2B2, NUP54, NUP35, XPO1, THOC7, CLNS1A, TACC3, THOC5, POP4, EIF4A2, TPR, SENP2, EIF5B, RPP38, NUP43, EIF3A, EIF4G2, PABPC1, EIF3C, XPO5, EIF3E, POP5, SEC13, KPNB1, NUP98, RNPS1, NUP37, EIF4EBP3, EIF4G3, RAN, GEMIN4, RPP40, EIF2B1, UBE2I, PABPC4, UPF2, PABPC1L, RPP25L, NUP214, NUP205, NUP88, POP7, NUP155, NUP107, EIF3H, EIF5, POM121C, GEMIN8, RPP21, SRRM1, EIF3J, EIF3I
Column: DataSheet4.xlsx-HL-60_Pathway_and_genes-RNA_transport
Caption: Click here for additional data file

Genes (106): POLR3C, ADA, ADPRM, POLR2J, IMPDH1, NT5M, PDE3B, PDE8A, NME6, POLD4, NME1, AK2, ADSS2, PPAT, PGM1, POLR3E, POLE, NME7, POLR1C, PAICS, PNP, RRM2B, POLE3, PNPT1, CANT1, NT5C3A, POLR2I, POLE4, NME4, HPRT1, ITPA, NUDT2, NME3, NME1-NME2, GART, POLR3B, ENTPD4, AMPD3, ENPP4, POLR2C, POLE2, PGM2, POLR3H, ATIC, ADSL, RRM1, IMPDH2, PDE7A, NPR2, POLR2G, AK3, POLA2, ENTPD1, PRPS1, POLR3K, POLR3GL, POLD1, POLR2A, NT5C, HDDC3, NTPCR, POLR3A, ADK, POLR3G, PKM, POLR1B, GMPR2, POLD2, ENTPD6, AMPD2, AK4, POLR2E, POLR1D, POLA1, POLD3, POLR1E, PDE1B, POLR1F, ADCY3, ADCY7, POLR2K, POLR3F, POLR3D, DGUOK, POLR2H, APRT, PRIM1, GUK1, PRPS2, NT5C2, POLR1A, GMPS, POLR1H, PDE6D, POLR2B, POLR2L, NUDT5, PAPSS1, POLR2J3, PDE4A, POLR2D, NUDT9, RRM2, PFAS, PRIM2, DCK
Column: DataSheet4.xlsx-HL-60_Pathway_and_genes-Purine_metabolism
Caption: Click here for additional data file

Genes (118): PRPF8, HNRNPA3, NCBP1, PRPF38B, SNRPE, HSPA1A, SNRNP200, THOC3, SYF2, SRSF7, TRA2A, LSM5, HNRNPC, SRSF9, AQR, SF3A3, ISY1, THOC2, SF3B4, SLU7, SF3B1, XAB2, HNRNPA1L2, U2SURP, EIF4A3, LSM6, SNW1, SRSF1, PQBP1, BCAS2, SART1, SNRPD1, SNRPA, THOC1, SNRPA1, PHF5A, CWC15, SRSF3, RBMX, ACIN1, DDX46, HSPA1B, DHX38, CCDC12, SF3A2, CTNNBL1, PRPF6, CDC40, SNRPD2, SF3B3, HSPA8, SRSF10, HNRNPU, PUF60, PRPF19, BUD31, DDX5, SF3A1, SNRNP27, EFTUD2, PLRG1, RP9, SMNDC1, ALYREF, NCBP2, SRSF8, LSM4, DHX16, ZMAT2, SNRPD3, SNRNP40, CDC5L, U2AF1L4, MAGOHB, U2AF2, PCBP1, DHX8, SRSF2, PRPF3, PPIE, RBM25, SRSF6, PPIH, TXNL4A, HNRNPK, SNRPC, SNRPB2, TRA2B, U2AF1, RBM22, CRNKL1, PRPF40A, DDX42, DDX23, MAGOH, PRPF4, HNRNPM, DHX15, PPIL1, RBM17, SRSF4, USP39, SNRPB, SNRPG, SF3B2, SF3B5, SRSF5, HNRNPA1, PRPF38A, PRPF18, RBM8A, DDX39B, CHERP, WBP11, RBMXL1, TCERG1, LSM2, LSM3
Column: DataSheet4.xlsx-HL-60_Pathway_and_genes-Spliceosome
Caption: Click here for additional data file

Genes (66): MPHOSPH10, NXF1, REXO2, POP7, NOP58, UTP18, GNL2, XRN1, RRP7A, NXF3, SBDS, NOB1, NOP56, IMP3, UTP6, WDR3, TBL3, UTP14A, RBM28, NOL6, GAR1, NXT1, XRN2, XPO1, GTPBP4, CSNK2A2, CSNK2B, CSNK2A3, NMD3, NAT10, POP1, CSNK2A1, GNL3, TCOF1, RIOK2, BMS1, NXT2, MDN1, AFG2A, LSG1, HEATR1, DROSHA, DKC1, UTP14C, EMG1, NHP2, POP5, WDR36, UTP15, RIOK1, NVL, RPP38, RPP40, FCF1, RCL1, WDR75, RPP25L, FBL, RPP30, RAN, IMP4, WDR43, POP4, REXO1, GNL3L, PWP2
Column: DataSheet4.xlsx-HL-60_Pathway_and_genes-Ribosome_biogenesis
Caption: Click here for additional data file

Genes (102): MAP3K5, PDPK1, TRADD, PRF1, TUBA1B, CTSB, MAPK1, PIK3CD, PARP1, PIK3CB, BIRC2, BCL2L1, NRAS, ITPR3, EIF2AK3, CFLAR, SPTA1, HTRA2, TRAF2, ENDOG, TNFRSF10B, TUBA1A, LMNA, CTSF, GADD45B, AKT2, BID, AKT1, PARP4, GADD45A, CASP2, PMAIP1, HRAS, BAX, TUBA1C, ACTB, MCL1, ATM, RAF1, TNFRSF10A, DFFA, ATF4, TUBA4A, BAK1, SPTAN1, LMNB2, KRAS, XIAP, MAP2K2, DFFB, CTSD, AIFM1, APAF1, CASP7, MAPK3, PIK3CA, CASP10, EIF2S1, TUBAL3, CASP6, CTSC, RIPK1, IKBKB, BIRC5, CAPN1, FOS, MAPK9, CTSK, CHUK, PIK3R3, IKBKG, CTSL, IL3RA, NFKBIA, BCL2L11, CTSH, ITPR1, NFKB1, TNFRSF1A, CAPN2, CTSZ, DAXX, JUN, DIABLO, MAPK8, LMNB1, DDIT3, MAP2K1, CASP8, ACTG1, PARP3, MAP3K14, CASP9, BAD, RELA, PARP2, ERN1, FADD, BBC3, CASP3, NTRK1, CYCS
Column: DataSheet4.xlsx-K562_Pathway_and_genes-Apoptosis
Caption: Click here for additional data file

Genes (142): EDEM3, SKP1, SEC61A1, GANAB, DNAJB1, CRYAB, SEC24C, HSPH1, RAD23B, BAG2, PDIA4, BCAP31, STT3A, RAD23A, NGLY1, PLAA, MBTPS1, PRKCSH, TXNDC5, SEC24D, UGGT1, ATF6, EDEM1, NSFL1C, HERPUD1, BAG1, DNAJC10, UBE2D4, UBE2D2, SEC61A2, EIF2AK3, UBE4B, STT3B, SEC31A, SAR1A, RNF5, EDEM2, EIF2AK1, SSR4, DAD1, CANX, EIF2AK4, SEC24B, EIF2AK2, UBQLN2, MAP2K7, VCP, PDIA3, SVIP, SEC61G, MAN1A2, SEC63, ATF4, SEL1L, HSPBP1, ERN1, HSPA1B, UBE2D1, SAR1B, XBP1, SEC23A, RNF185, CAPN2, SSR1, HSPA8, OS9, LMAN1, DNAJC5, UBQLN1, FBXO6, UGGT2, ERP29, SSR3, BAX, TRAF2, SYVN1, DERL2, RPN1, DNAJC3, PDIA6, HYOU1, SSR2, BAK1, ERLEC1, HSPA1A, UBXN6, DNAJC1, DNAJA2, MAPK9, HSPA6, HSP90AA1, AMFR, UBE2G1, MAP3K5, MBTPS2, P4HB, DERL1, MAN1B1, RPN2, RRBP1, DNAJB11, NPLOC4, ATF6B, NFE2L2, SEC23B, HSPA5, TRAM1, PREB, CUL1, SEC24A, LMAN2, SEC62, UBE2D3, DNAJB2, DNAJB12, STUB1, MAPK8, HSP90AB1, DNAJA1, UBE2J2, DDIT3, UBE2G2, MAN1A1, CALR, HSPA4L, SIL1, PPP1R15A, CAPN1, RBX1, HSPA1L, TUSC3, SEC61B, SEC13, MOGS, DDOST, EIF2S1, DERL3, YOD1, HSP90B1, SEC31B, UBQLN4, UBE2J1
Column: DataSheet4.xlsx-K562_Pathway_and_genes-Protein_processing
Caption: Click here for additional data file

Genes (116): UBE2D2, BIRC6, UBE2Q2, STUB1, NEDD4, ANAPC11, UBA1, UBE2H, TRIP12, HUWE1, CDC23, UBE2K, CDC34, FBXW11, UBE2N, UBE4A, FBXO4, CUL3, SIAH1, UBE2E1, PRPF19, ANAPC10, RHOBTB1, CDC27, UBOX5, HERC3, PIAS2, UBE2R2, SOCS1, FBXW7, KEAP1, TRAF6, UBE2S, TRIM32, RCHY1, UBE2G2, CUL4A, UBE2B, WWP2, PML, SMURF2, HERC4, MAP3K1, UBE2A, FANCL, ANAPC13, CUL2, UBE2G1, TRIM37, UBE3C, UBR5, ANAPC1, SYVN1, ITCH, UBE2Z, CBLB, UBE3A, NEDD4L, CDC20, BIRC7, CDC26, UBE3B, FZR1, WWP1, UBE2L3, PIAS1, CUL7, ANAPC2, ANAPC5, SKP1, PIAS3, CDC16, ERCC8, UBE2F, XIAP, PIAS4, UBA3, UBE2Q1, ANAPC4, PPIL2, RBX1, SKP2, CUL5, ANAPC7, HERC2, FBXW8, UBE2D3, UBE2D4, RNF7, UBE2J1, UBA2, UBE2J2, DDB1, UBE2E3, DDB2, SMURF1, UBE2D1, CUL4B, UBE2O, UBE4B, MDM2, UBA6, HERC1, VHL, CBL, DET1, CUL1, SAE1, MGRN1, UBE2I, SOCS3, BTRC, BRCA1, BIRC2, UBE2L6, UBE2M
Column: DataSheet4.xlsx-K562_Pathway_and_genes-Ubiquitin_mediated_proteolysis
Caption: Click here for additional data file

Genes (111): CDC20, E2F2, CCNB2, ANAPC5, EP300, WEE1, MAD1L1, DBF4, BUB1B, ORC6, CUL1, CCNE1, YWHAZ, ORC1, MCM3, ORC2, ANAPC11, MCM7, HDAC1, ATM, SMC1A, GADD45A, MYC, CHEK2, FZR1, ORC4, SKP2, MDM2, SMC3, CREBBP, CDK4, CDKN1B, ANAPC4, PTTG1, ANAPC2, CDC25C, TFDP2, CDKN1C, ORC5, CCND3, CCNE2, YWHAG, CDC45, SMAD2, TGFB1, YWHAH, CCNH, ABL1, ZBTB17, CDKN2C, MCM6, BUB1, YWHAQ, CDC6, GADD45B, ANAPC1, CDC23, CCNB1, RAD21, CDC25A, MCM5, HDAC2, TFDP1, E2F1, ESPL1, MAD2L2, ANAPC7, SMAD4, PLK1, SFN, CDK7, PRKDC, CHEK1, MAD2L1, SMAD3, CDK1, ANAPC13, STAG2, MCM4, CDK2, ATR, E2F3, MCM2, CDK6, GSK3B, RBL2, ANAPC10, YWHAE, CDC26, CDC7, RB1, CDC16, E2F5, PCNA, SKP1, BUB3, CDKN1A, RBX1, CCND1, CDKN2D, CDC27, CDC25B, PKMYT1, CDC14A, TTK, YWHAB, RBL1, CCNA2, STAG1, ORC3, E2F4
Column: DataSheet4.xlsx-K562_Pathway_and_genes-Cell_cycle
Caption: Click here for additional data file

Paper: PMC9634663 (part 7 of 8)
